Paper: PMC12387106
Gene lists read by software from the paper's tables and supplementary files (Rummagene). Names were converted to human gene symbols, whatever the organism studied; row order is not kept.

Column: ijms-26-07829.nxml-Table_1-Gene_Symbol
Genes (6): TRPM1, TRPV1, TRPV4, TRPM7, TRPM8, TRPM2
